Paper: PMC11206958
Source: Rummagene, which extracts columns of genes from supplementary tables. Genes are given as human symbols even where the study used another organism, and not in the table's order.

Column: pone.0306060.s001.docx-1-S1_Table_Differentially_expressed_proteins_in_KKU-213A_after_MTA_treatment_continued_2
Genes (151): SRPK3, CACNA1A, MMAB, HLA-B, LARP4B, MANEA, ZIC1, ANKS3, PCSK1, FAM47B, ELMO3, MRPL9, NT5DC2, CHRM1, HMGXB4, WWP1, ISG20L2, DHRS4L2, ANGPTL4, WDR87, GJA3, ZNF784, FOXN3, NOLC1, WDR27, MYH4, GRIN3A, SLIT1, TTC38, ABCB4, ARHGAP23, CATSPERT, ARHGAP15, CCNE2, TRAPPC3, RUBCNL, ZNF516, PYCR3, MAP1S, ST7, MT-ND3, SMARCB1, BCAS1, CCDC6, CCDC106, RHD, PDE1A, CAPN11, COL6A5, STX3, VPS16, E2F3, CAPN3, HLA-DQB1, PFKM, MAGI2, MAST1, HCRTR1, PPM1J, PRLR, TTC39A, ELP3, LAMA1, SIGIRR, RBMY1A1, NSD3, GHR, MT-ND4, CD247, MT-CO1, ARG2, RCOR3, ADAM23, GPR137, TTC17, LRRC9, GALNT13, TULP2, COL8A2, FBN2, KLHL26, STRADA, CDK8, LCORL, NKPD1, SSBP3, LCA5L, PCED1A, NDUFV1, KDM5C, BLTP3B, KCNQ2, EFCAB3, SYCE1L, ANKRD35, DPP9, TSNARE1, RACK1, TNNT2, KLHL36, MYH7B, PKDREJ, PTBP1, TG, APOE, MT-ND1, PRELID3A, SOX11, BCOR, HNRNPM, DNAH8, TRPM5, CCDC9, ACTMAP, SLC47A2, HLA-A, ACVR2B, KATNA1, GABRA1, DMGDH, KANSL1, KEL, MT-ATP6, TBK1, BAIAP3, UQCC2, TMEM44, EGLN1, SMARCA2, DRC8, NOTCH2, BIRC6, MIA2, POP1, NUP58, CPM, ZNF621, SEZ6L, CACNA1E, TTLL8, CIBAR2, SH2D3C, GDF5, HINT1, ZNF45, CD84, NEU4, TCP1, SUSD4, RIMBP3B, THNSL1
